Paper: PMC4913179
Source: Rummagene, which extracts columns of genes from supplementary tables. Genes are given as human symbols even where the study used another organism, and not in the table's order.

Column: main.nxml--DNA
Caption: by recovery of tagged amplicons and fluorescent oligohybridization of the mutation of interest. (See **Table 2**)  Selected circulating cell-free DNA and RNA biomarkers in cancerBRAFPIK3CAMGMTKRASTP53ESR1EML4-ALK fusionPersonalized ctDNA
Genes (6): BRAF ESR1 KRAS MGMT PIK3CA TP53
